Paper: PMC11889302
Gene lists read by software from the paper's tables and supplementary files (Rummagene). Names were converted to human gene symbols, whatever the organism studied; row order is not kept.

Column: 12672_2025_2021_MOESM2_ESM.docx-1-Gene
Genes (19): CCND2 GRP TCF7L2 THADA NEU2 ARPIN-AP3S2 SLCO6A1 HNF4A CDKAL1 WFS1 SLC30A8 ZMIZ1 JAZF1 UBE2E2 IGF2BP2 KCNQ1 HNF1B FTO ARAP1

Column: 12672_2025_2021_MOESM2_ESM.docx-4-Gene
Genes (25): PRKAA1 NDUFC1 NDUFA2 NDUFB3 NDUFS2 GDF15 NDUFA7 NDUFC2 NDUFAF1 NDUFS4 NDUFB8 NDUFS3 NDUFV2 NDUFV1 NDUFA5 PRKAG2 NDUFA13 NDUFS8 NDUFB6 FBP1 NDUFA8 ADCY1 NDUFAF3 GPD2 GCG
